Source: Rummagene, which extracts columns of genes from supplementary tables. Genes are given as human symbols even where the study used another organism, and not in the table's order.

Genes (6): FZD4 ZFP36 STC2 PRKAR1B TNS1 GAPDH
Column: 41419_2021_Article_4339.nxml--Gene
Caption: expression. Every experiment was repeated three times independently. All primers are listed in Table **1**  Primers used in the studyGAPDHFZD4TNS1STC2ZFP36PRKAR1BCircPRKAR1B

Paper: PMC8556261
